Paper: PMC11242342 (part 1 of 2)
Source: Rummagene, which extracts columns of genes from supplementary tables. Genes are given as human symbols even where the study used another organism, and not in the table's order.

Column: jcav15p4513s1.pdf-0-Unnamed_0
Genes (40): ACKR3, ADM, ADORA2B, AK4, AKAP12, ALDOA, ALDOB, ALDOC, AMPD3, ANGPTL4, ANKZF1, ANXA2, ATF3, ATP7A, B3GALT6, B4GALNT2, BCAN, BCL2, BGN, BHLHE40, BNIP3L, BRS3, BTG1, CA12, CASP6, CAV1, CCN1, CCN2, CCNG2, CDKN1A, CDKN1B, CDKN1C, CHST2, CHST3, CITED2, COL5A1, CP, CSRP2, CXCR4, NOCT

Column: jcav15p4513s1.pdf-0-Unnamed_1
Genes (40): DCN, DDIT3, DDIT4, DPYSL4, DTNA, DUSP1, EDN2, EFNA1, EFNA3, EGFR, ENO1, ENO2, ENO3, ERO1A, ERRFI1, ETS1, EXT1, F3, FAM162A, FBP1, FOS, FOSL2, FOXO3, GAA, GALK1, GAPDH, GAPDHS, GBE1, GCK, GCNT2, GLRX, GPC1, GPC3, GPC4, GPI, GRHPR, GYS1, HAS1, HDLBP, HEXA

Column: jcav15p4513s1.pdf-0-Unnamed_2
Genes (40): CCN5, SAP30, SCARB1, SDC2, SDC3, SDC4, SELENBP1, SERPINE1, SIAH2, SLC25A1, SLC2A1, SLC2A3, SLC2A5, SLC37A4, SLC6A6, SRPX, STBD1, STC1, STC2, SULT2B1, TES, TGFB3, TGFBI, TGM2, TIPARP, TKTL1, TMEM45A, TNFAIP3, TPBG, TPD52, TPI1, TPST2, UGP2, VEGFA, VHL, VLDLR, WSB1, XPNPEP1, ZFP36, ZNF292

Column: jcav15p4513s1.pdf-1-Unnamed_0
Genes (41): APEX1, ATP5F1B, CHCHD2, COX6B1, COX7C, COX8A, ECHS1, FKBP8, GHITM, GPX1, GPX4, MCL1, MRPL14, MT-ATP6, MT-ATP8, MT-CO1, MT-CO2, MT-CO3, MT-CYB, MT-ND1, MT-ND2, MT-ND3, MT-ND4, MT-ND4L, MT-ND5, MT-ND6, NDUFA1, NDUFB11, NDUFB7, NDUFS5, PRDX5, PRDX6, ROMO1, SLC25A5, SLC25A6, SOD1, STOM, TMEM14C, TSPO, TUFM, UQCRH

Column: jcav15p4513s1.pdf-1-Unnamed_1
Genes (41): AK2, AKAP1, ALDH2, ATP5F1D, ATP5MC1, BCKDK, BOK, COX6A1, COX7A2L, DGUOK, FPGS, ISCU, LONP1, MICU1, MPC1, MRPL10, MRPL11, MRPL28, MRPL34, MRPL55, MRPL57, MRPS12, MRPS7, NBR1, NDUFA12, NDUFB1, NDUFS8, NIPSNAP2, NRDC, NSUN2, PAICS, SCP2, SDHD, STYXL1, TIMM17A, TIMM17B, TOMM40, TOMM70, TRIAP1, UNG, UQCRFS1

Column: jcav15p4513s1.pdf-1-Unnamed_2
Genes (41): ACSF3, ACSM3, ADCK1, ALDH1L2, ATP23, BCL2, BOLA3, CMC1, COX16, FAM185A, GATB, HEMK1, L2HGDH, LARS2, LIPT1, METAP1D, METTL15, METTL8, MTARC1, MTFR2, MTO1, NDUFA11, NDUFAF5, NDUFB8, NSUN3, NT5M, NUBPL, NUDT13, OGG1, PAM16, PCBD2, PLD6, RDH13, RTN4IP1, SETD9, SFXN5, SLC25A45, SPRYD4, SUGCT, TEFM, TMEM143

Column: jcav15p4513s1.pdf-2-TOMM20
Genes (42): ACADVL, AKR1B10, ARF5, ATP5F1C, ATP5MC2, ATP5MK, COX4I1, COX5A, COX5B, COX7A2, COXFA4, CYC1, FIS1, GOLPH3, HADHA, HIGD2A, HSD17B10, HSPD1, IDH2, IFI27, MDH2, MRPL41, MRPL51, MRPS21, MRPS34, MTCH1, NAXE, NDUFA8, NDUFB10, NDUFS6, OCIAD2, PARK7, POLDIP2, PRDX2, PRDX3, PRDX4, SLC25A39, STOML2, TOMM7, TXNRD1, UCP2, VDAC1

Column: jcav15p4513s1.pdf-2-NAXD
Genes (42): AK3, ARMCX3, ATP5MF, ATP5MJ, BNIP3, CASP3, COMT, COXFA4L3, DLD, ETFA, GLRX5, GRSF1, GTPBP6, HDHD3, HSD17B8, HSDL2, LRPPRC, MPC2, MRPL16, MRPL36, MRPL39, MRPL40, MRPL44, MRPL9, MUL1, NDUFA2, NDUFA3, NFU1, OXLD1, PHB1, PLPBP, RCC1L, RHOT2, RPIA, SFXN3, SLC25A23, SLC25A28, SMIM20, SQOR, SUCLG1, TIMCC, TMEM126A

Column: jcav15p4513s1.pdf-2-PDHX
Genes (42): ACACA, ACAD9, ARMC10, ARMCX2, ATP5ME, BCL2L13, BID, C8orf82, COX7A1, FASTKD5, GARS1, HARS2, HSDL1, ISCA1, MACROD1, MAIP1, MCCC1, MCUR1, METTL5, MFN1, MIX23, MRPL35, MRS2, NDUFS1, NIPSNAP3A, OPA1, OXR1, PMPCA, PNPT1, POLB, POLRMT, PTGES2, QTRT1, RSAD1, SDSL, SELENOO, SLC25A22, SLC25A24, SLC25A4, SLC8B1, TIMM29, TTC19

Column: jcav15p4513s1.pdf-2-RPUSD3
Genes (42): AIFM1, AK4, ALKBH1, ATAD3B, BCKDHB, CARS2, CASP9, CBR4, CHCHD6, COA1, COQ3, COQ7, ECI2, FASTKD3, GATC, GRPEL2, GTPBP3, LYRM2, MIEF2, MMAB, MRPL22, NDUFAF4, NLN, PPOX, PRODH, PTGR3, PUS1, PUSL1, RMND1, SIRT3, SLC25A40, STX17, THEM4, THG1L, TMEM186, TOMM40L, TOP3A, TRIT1, TRMT61B, TXNRD2, VPS13D, WARS2

Column: jcav15p4513s1.pdf-2-EXOG
Genes (42): ACACB, AGMAT, CA5B, CKMT1A, CKMT1B, CMC2, COQ6, COX7B2, CPT1C, CPT2, DHRS2, ENDOG, GLUD2, GLYCTK, GPAT2, HPDL, IBA57, IMMP1L, LIAS, LIPT2, MICOS10, MLYCD, MMAA, MPV17L, MRPS18C, MTHFD2L, MTRF1L, NDUFA9, PIF1, PRELID2, PRELID3A, RAB24, RAB5IF, RBFA, SARDH, SDHA, SDR39U1, SERAC1, SIRT4, SLC25A27, TAMM41, TMLHE

Column: jcav15p4513s1.pdf-3-ATP5F1E
Genes (42): ACLY, AHCYL1, ATP5IF1, ATP5MC3, ATP5PB, AURKAIP1, BNIP3L, COA3, CYB5R3, DBI, ECH1, FASN, FKBP10, FTH1, GLUD1, GSR, GUK1, IARS2, KARS1, LAP3, MGST1, MMADHC, MRPL18, MRPL24, MRPS18B, MRPS26, MRPS35, NDUFA6, NDUFB3, NDUFB4, OAT, PHB2, PRELID3B, SDHC, SLC25A1, SLC25A3, SND1, STARD7, TIMM23, TOMM22, TXN2, UQCRC1

Column: jcav15p4513s1.pdf-3-COX17
Genes (42): ALDH1B1, ALDH3A2, BAK1, CHCHD3, COQ10B, CRYZ, DTYMK, ECI1, FLAD1, FUNDC1, HIGD1A, HINT3, IDI1, KGD4, LACTB2, MCCC2, MCU, MMUT, MRPL27, MRPL52, MSRB2, MTIF3, NDUFAF8, NDUFB5, NDUFS2, NDUFS3, NIF3L1, NT5DC2, PGAM5, PLGRKT, PPA2, SDHAF3, SFXN4, SLC25A38, SPATA20, SSBP1, TFB2M, TIMM9, TMEM126B, TMEM205, TRMT10C, UQCC4

Column: jcav15p4513s1.pdf-3-C6orf136
Genes (42): ACADSB, ACAT1, ACOT2, ACOT9, CDK5RAP1, CHCHD4, CHCHD7, COMTD1, COX15, CPOX, ETFRF1, GCAT, GUF1, HAGH, HDHD5, HSCB, HTRA2, LETM1, LYPLAL1, LYRM1, MAOB, MRPL30, MRPL50, MRPS30, MRPS31, MRPS33, MRPS5, MTHFD1L, NNT, OXCT1, PGS1, PXMP4, RHOT1, RMDN1, SDHAF4, SFXN1, SLC25A36, SLC25A44, SNAP29, SUOX, TRMT2B, YARS2

Column: jcav15p4513s1.pdf-3-TCAIM
Genes (42): ACAD10, ACCS, APOOL, BBC3, COX18, DMPK, EPHX2, ETFDH, FARS2, FASTKD1, FBXL4, FECH, HIBCH, IDE, MARS2, MIGA2, MIMS1, MRPL42, MRPS17, MSRB3, MTRFR, MYO19, NDUFAF1, NDUFAF7, NFS1, NSUN4, OMA1, OXSM, PANK2, PDE12, PDK2, PDPR, PINK1, PNPO, POLG2, QRSL1, SLC25A10, SLC25A12, SLC25A15, SUCLA2, TRMT5, TWNK

Column: jcav15p4513s1.pdf-3-PRORP
Genes (42): ACADL, ACOT11, ACSS3, AFG1L, AGPAT4, AIFM3, ASPNAT, BCL2L10, C5orf63, CKMT2, CRLS1, CSKMT, CYP11A1, DMGDH, DNAJC28, ETFBKMT, FHIT, FXN, GLDC, KMO, LETM2, LYRM9, MICU3, MISO1, MRPL2, MRPL38, MTG1, NDUFS7, NDUFV2, NIPSNAP3B, OGDHL, PDE2A, PET100, POLQ, PTCD2, PTPMT1, PXMP2, SARS2, SEPTIN4, SERHL2, SLC25A21, SMIM8

Column: jcav15p4513s1.pdf-4-ATP5F1A
Genes (42): ALAS1, ALDH18A1, ALKBH7, BCL2L1, C1QBP, CAT, CHCHD10, COX14, COX6C, COX7B, DAP3, DCXR, FH, GSTK1, HADHB, HIBADH, HSPA9, MRPL15, MRPL3, MRPL33, MRPL37, MRPL54, MRPS10, MTCH2, NDUFAB1, NDUFS4, NME3, NME4, OCIAD1, OGDH, PNKD, PYCR1, SDHB, SOD2, SPR, SUCLG2, TIMM10, TST, TSTD1, UQCRC2, UQCRQ, VDAC3

Column: jcav15p4513s1.pdf-4-ARL2
Genes (42): ATAD1, BCL2A1, BOLA1, COQ5, CRAT, CYB5B, DCAKD, DECR1, DUT, ECHDC1, ECSIT, FAM162A, FASTKD4, FDPS, GPT2, HEBP1, HSD17B4, HSPE1, IVD, MARCHF5, MFN2, MICU2, MRPL1, MRPL21, MRPL32, MRPL43, MTERF3, MTIF2, NDUFC1, NOA1, NUDT5, PDHA1, PDK4, PRXL2A, PYCR2, RARS2, RIDA, SLC25A13, SLC25A43, SLC30A9, SPTLC2, TMEM70

Column: jcav15p4513s1.pdf-4-MTARC2
Genes (42): ABCB10, ABCD1, ACSS1, AIFM2, AKAP10, ATP5MG, ATP5PO, BAD, BCS1L, CASP8, COA7, COX11, COX4I2, DNAJC19, EFHD1, FUNDC2, ISCA2, LACTB, LYRM4, MALSU1, MCAT, MCEE, MCRIP2, MPV17L2, MRPL12, MRPL4, MRPS9, MTG2, MTHFD2, MTX1, NARS2, NDUFB9, NDUFV3, NUDT8, PCCB, PICK1, PISD, PREPL, PTCD3, SUPV3L1, TDRKH, THEM5

Column: jcav15p4513s1.pdf-4-CEP89
Genes (42): AGK, ALDH7A1, BLOC1S1, CBR3, CCDC127, COA8, COQ8B, CROT, DBT, DHRS4, DMAC2L, DUS2, EHHADH, GATM, GLRX2, LIG3, ME2, MIGA1, MRPS22, MSRA, MTFMT, MTPAP, MTX3, NAGS, NDUFAF6, NME6, OPA3, PARL, PARS2, PDK3, SLC25A14, SLC25A26, SLC25A33, SLC25A42, THNSL1, TIMM21, TIMM8A, TK2, TRMU, TRNT1, USP30, VWA8

Column: jcav15p4513s1.pdf-4-C15orf61
Genes (42): ABCA9, ABCB6, ABCD2, ACSM1, ACSM5, ADHFE1, ALDH1L1, AMACR, BCO2, CLYBL, COX20, COX6B2, COX8C, CYP11B1, DIABLO, FMC1, GCSH, GDAP1, MCCD1, MGARP, MRPL46, MTFP1, MTHFS, NDUFA13, NDUFA7, NMNAT3, NUDT6, OXCT2, PABPC5, PET117, PRSS35, PTCD1, SCO2, SLC25A18, SLC25A34, SLC25A41, SLC25A53, STAR, TOMM20L, TOMM5, TSTD3P, UCP3

Column: jcav15p4513s1.pdf-5-ATP5PD
Genes (42): ACSL1, AKR7A2, ALDH9A1, BAX, COA4, COASY, CPS1, CS, CYCS, CYP24A1, CYP27A1, DLST, GOT2, HINT1, HTATIP2, IDH3B, IMMT, LYPLA1, MAOA, MICOS13, MIMS2, MRPL45, MRPL47, MRPL49, MRPL58, MRPS15, MRPS16, MTX2, NDUFAF3, NDUFB6, NDUFV1, NIPSNAP1, OXA1L, PEX11B, PPIF, SHMT2, SLC25A11, SURF1, TIMM13, TIMM8B, UQCR10, YME1L1

Column: jcav15p4513s1.pdf-5-PRELID1
Genes (42): ABCD3, ACADM, ACADS, ACSF2, BCAT2, CISD3, CLPP, COA5, COQ9, CPT1A, DHTKD1, DHX30, DLAT, DMAC1, DMAC2, DNAJC4, GLOD4, GPD2, HCCS, ISOC2, KYAT3, MGME1, MGST3, MRPS14, MRPS23, NTHL1, NUDT19, NUDT2, NUDT9, PCK2, PHYH, PMAIP1, RFK, RMDN3, SDHAF1, SLC25A37, SLIRP, TACO1, TARS2, TIMM10B, TMEM11, YRDC

Column: jcav15p4513s1.pdf-5-MRPL48
Genes (42): ACAA1, ACO2, ACOT13, ADCK5, AFG3L2, ALDH4A1, ALDH6A1, ANTKMT, ARMCX1, BCL2L11, CCDC51, DDX28, DGLUCY, DNAJC11, DNAJC15, ECHDC2, GFM2, LDHB, MCUB, MIEF1, MRPL19, NDUFC2, PC, PDSS2, PIGBOS1, PITRM1, POLG, PTRH2, RECQL4, RPUSD4, SAMM50, SDHAF2, SLC25A29, SLC25A46, SYNJ2BP, TIMM22, TIMM44, TOP1MT, TRUB2, UQCC1, UQCR11, YBEY

Column: jcav15p4513s1.pdf-5-SLC25A19
Genes (42): ACP6, ARG2, BPHL, CHDH, COQ10A, COX10, COX19, CYP27B1, ETFB, FAHD2A, GFER, GPAM, GSTZ1, HMGCS2, IDH3A, IMMP2L, LYRM7, METTL4, MOCS1, MRPS11, MRPS28, MRRF, MTERF1, MTERF4, NOCT, OSGEPL1, PCCA, PDK1, PDSS1, PPM1K, PRIMPOL, SCO1, SFXN2, SIRT5, SLC25A30, SLC25A35, SLC25A51, SPG7, SPHK2, TFB1M, UQCC3, XPNPEP3

Column: jcav15p4513s1.pdf-5-TSFM
Genes (42): ACAD11, ACOD1, ACSL6, ACSM4, ADCY10, AGXT, AGXT2, ALAS2, AMT, BCKDHA, CA5A, COQ8A, COX6A2, CPT1B, DNLZ, FABP1, FDX2, GATD3, GLS2, HINT2, HOGA1, HTD2, LDHAL6B, MPC1L, MRM2, MRPS24, MUTYH, MYG1, NEU4, OTC, PDF, PLSCR3, PRKN, PRODH2, PTRH1, SLC25A32, SLC25A47, SLC25A48, SLC25A52, SPHKAP, UCP1, VARS2

Column: jcav15p4513s1.pdf-6-GLS
Genes (12): ABHD11, ATP5PF, CHCHD1, ERAL1, FASTK, IDH3G, MRPL17, MRPL20, SMDT1, TIMMDC1, TOMM34, VDAC2

Column: jcav15p4513s1.pdf-6-RDH14
Genes (13): ACOT7, COQ4, DELE1, ETHE1, FDX1, MAVS, MFF, MPST, NDUFB2, PDP1, PMPCB, SLC25A20, UQCRB

Column: jcav15p4513s1.pdf-6-APOO
Genes (13): ARMCX6, AUH, CHPT1, COQ2, CRY1, DARS2, DHRS1, DNAJC30, EXD2, METTL17, MRM1, RNASEH1, RTL10

Column: jcav15p4513s1.pdf-6-AADAT
Genes (13): ABAT, ATPAF2, BDH1, CLPB, DHODH, DNA2, GTPBP10, MTERF2, MTRF1, NDUFAF2, NT5DC3, OXNAD1, PDP2

Column: jcav15p4513s1.pdf-6-HAO2
Genes (12): ACSM2A, ACSM2B, CMC4, CYP11B2, FTMT, GLYAT, MRPL53, PDHA2, PYURF, SLC25A31, SPATA19, TOMM6

Column: jcav15p4513s1.pdf-19-Unnamed_0
Genes (33): ACTB, ACTG1, ARF1, ATP6V0E1, BSG, CALR, CAPNS1, CD63, CFL1, CHMP4B, EDF1, EIF1, GPX4, GRN, GSTP1, HSPB1, IFITM3, LGALS3BP, NDUFS5, P4HB, PFN1, PKM, PPDPF, PRDX5, PTMA, RPL36AL, S100A11, S100A16, S100A6, SFN, SLC25A6, TAGLN2, UBC

Column: jcav15p4513s1.pdf-19-Unnamed_1
Genes (38): ACOX1, AFF4, AP1G1, APEX2, ARHGAP12, ATAD1, CADPS2, DNPEP, EBP, ECSIT, EPS15, ERBIN, FAM3A, FAM91A1, FBXW11, IFI27L2, IFRD2, KLF9, LZTS2, MGST2, NUBP2, OSBPL9, PCMTD2, PTK2, PWWP2B, RNF25, RRM2B, SLC30A9, SPRED1, SRSF1, THAP11, TP53BP2, TUG1, UBA3, VMA21, WTAP, YTHDC1, ZNF24

Column: jcav15p4513s1.pdf-20-KDELR1
Genes (41): ACTR2, AUP1, BCAP31, C6orf62, CD151, CD46, CIB1, CSDE1, DDOST, ECHS1, ERP29, FKBP8, FLOT1, GRINA, IFITM2, LMAN2, MCL1, MYDGF, NDUFB10, NDUFB11, NDUFS6, NUCB1, OAZ1, PARK7, PLP2, POLR2L, PPIB, RTL8C, SEC61B, SERINC1, SERINC2, SRP14, SSR4, SYNGR2, TMED9, TOMM7, TRIR, TSPO, TUFM, UBA52, XRCC6

Column: jcav15p4513s1.pdf-20-SLC30A1
Genes (41): ANO6, AP3B1, ATMIN, CHST14, CLCN3, CPSF6, CRAT, CTR9, CXADR, DNAJC4, EDEM3, EFCAB14, ENPP4, FBXO28, FCHO2, FOXJ3, GMPPA, KLHDC10, MGAT5, NBN, PCMTD1, PIP4K2A, PLEKHF2, PPP4R2, PRRC1, PSMD5, R3HCC1, RAB3GAP1, RARA, SPAG9, SPIDR, SPSB2, SPTLC2, TGFBR1, TIAL1, TJP1, TNPO1, VEZT, WDR13, XIAP, ZNRD2

Column: jcav15p4513s1.pdf-20-SLC49A4
Genes (42): ABCA1, AHCTF1, AKAP11, ANTKMT, ARL5A, ATE1, AVL9, BTAF1, CAPN7, CCNYL1, CDC73, CILK1, CUL5, DDX28, DHX36, DIP2B, EPC2, FERMT2, GPANK1, HOOK3, KDM1B, KMT2D, MAGI3, MAP2K4, OSBPL3, PBX3, PLEKHA2, PLSCR4, RAB3GAP2, RBBP6, RBM18, SLC25A46, SMCHD1, TBC1D15, TIMM22, TRIM33, TSPYL4, UBE2I, VCF1, VTI1B, XPA, ZCCHC14

Column: jcav15p4513s1.pdf-20-FASTKD1
Genes (40): ARIH1, ATP11C, CBLB, CNOT4, CSNK2A1, DCUN1D3, DNAJC16, FAM13B, FBXO42, GPATCH11, GUCY1A1, HYCC1, IGIP, ITPR2, KIAA0753, KIF21A, MAPK8, MARK3, MINDY2, MSH3, MYCBP2, NIN, OMA1, OTUD6B, PANK2, PCNT, PCNX1, PDE12, PHF21A, PRKCH, PWWP2A, RASSF8, RC3H1, ROBO1, SESN1, SOCS7, STAG1, STRN, TRIM13, ZZEF1

Column: jcav15p4513s1.pdf-20-SPATA6
Genes (36): ABHD18, ATAD2B, CEP63, CLEC2D, DYRK3, FAM204A, FHIP1A, GANC, IFT88, KBTBD6, LONRF3, MBNL3, MTRF1, NME7, OPHN1, PIGB, PIK3C3, POLI, PTPN4, RFX7, RFXAP, SANBR, SLC10A7, SNAP23, SWT1, TCP11L1, USP46, ZBTB26, ZC3H14, ZNF101, ZNF44, ZNF506, ZNF558, ZNF615, ZNF708, ZRANB1

Column: jcav15p4513s1.pdf-21-PPP1R14B
Genes (40): APRT, ARHGDIA, BLVRB, CAPZA1, CDC50A, CDK2AP2, CHMP2A, CHPF, CLDN7, CLTA, CLTC, CNN2, CNPY3, CUTA, CYBA, DDX17, EFHD2, ERGIC3, FLOT2, HIGD2A, HSD17B10, LMNA, MDH2, MLF2, MRPL41, MRPS34, NUCKS1, PCBD1, PIM3, PMVK, PPP1CB, PSMC3, RHBDD2, SLC25A39, TMEM109, TMEM219, TNFRSF12A, UFC1, VMP1, YIPF3

Column: jcav15p4513s1.pdf-21-ACADS
Genes (41): AFDN, AGFG1, ANKIB1, AP3M1, ATP13A3, BAG5, C5orf24, CAMK2D, CLPP, CREBZF, CUL4B, DOLK, FMNL2, GALK1, GHDC, GPD2, LANCL1, MTMR12, NCAPH2, NFKBIZ, NR3C1, PCM1, PHF10, PPP2R5C, PPP3CB, PRKAR2A, PSEN1, RBL2, SEC24D, SFT2D2, SHISA4, SLAIN2, SLC35F5, STX6, TICAM1, TIMM10B, TMEM11, TOLLIP, VMA22, VPS41, YIPF6

Column: jcav15p4513s1.pdf-21-RPL21P16
Genes (42): CACUL1, CCNT1, CDK17, CLIP1, DCAF1, DENND4C, DOK1, EPB41L5, FAM120B, FANCL, FBXL3, GAMT, HPS3, HSD17B12, HTT, KATNB1, KIF13A, NAA15, NAV2, NDEL1, NLK, NSMAF, NVL, OSBPL11, PAWR, PGM3, PGP, PPP1R12A, SENP5, SPG11, TMCC1, TRIM38, TXLNG, UFSP2, USP38, WDR11, WDR33, ZDHHC21, ZFP62, ZNF106, ZNF532, ZNRF2

Column: jcav15p4513s1.pdf-21-VPS8
Genes (41): ARK2N, CDK14, CPEB2, DHRS4L2, DIP2C, DNAJB14, EEA1, EPB41, EVI5, FBXW8, HERC1, IDE, INPP4A, INPP5F, IRGQ, JMY, MLLT10, MRPL42, NAA25, NCBP3, PDE7A, PPM1D, PPP1R12B, RBAK, S100PBP, SLC12A6, SLC9A7, SPAST, TBC1D4, TMTC2, TRAF5, TULP4, UTP25, WDFY3, WDR47, ZC3HAV1L, ZNF160, ZNF254, ZNF267, ZNF354A, ZNF398

Column: jcav15p4513s1.pdf-21-NAF1
Genes (37): ACVR2A, ANGPT2, AP4E1, ASTE1, BRWD3, CLMN, ESYT3, GABPB2, GALK2, GPALPP1, GTPBP10, HNF4G, KIN, LACC1, LEF1, MOSMO, MPDZ, NAP1L5, NEK3, NT5DC3, NXPE3, OXNAD1, PCNX4, PDP2, PEAK1, PLEKHA8, SATB1, SLX4IP, THAP6, TMEM260, TTC33, TTLL5, USF3, WRN, ZEB2, ZNF197, ZNF586

Column: jcav15p4513s1.pdf-22-PRKAR1A
Genes (42): AAMP, AIP, AKR1A1, AP2S1, ARRDC3, ATP6AP1, BLVRA, CAPN1, CYB5R3, DPP7, DRAP1, EIF6, ELOVL1, FBXW5, H1-10, HIF1A, MARCKS, MRPS18B, NOP53, NUDC, PCNP, PHPT1, POLDIP2, PPP1CA, PRDX2, RAB1B, RNF187, RNF5, RRAS, RTL8A, SCAMP3, SFPQ, SHISA5, SLC25A1, SSNA1, STT3B, TMEM9, TNFRSF1A, TRAPPC1, TXN2, UQCRC1, VEGFB

Column: jcav15p4513s1.pdf-22-RB1CC1
Genes (41): ABCD3, ANKRD40, ATF2, CCDC117, CCDC22, CCNL1, CISD3, CSNK1A1, ELOF1, ETV6, GOLGA4, HACL2, HIPK1, ISOC2, JKAMP, LIMS1, NCOA3, NOTCH2, NTHL1, ORMDL1, PRP4K, PSME4, PTPRK, PYCARD, RANBP2, RAP2C, RUNX1, SCYL2, SDE2, SEPTIN7, SLC11A2, SLTM, SMURF2, STUB1, SUCO, TAF9B, TEX264, U2SURP, UFL1, WWP1, ZNF207

Column: jcav15p4513s1.pdf-22-RAF1
Genes (41): ACAP2, ADAT1, ADNP2, ARID4B, BBX, BCL2L11, BCL7C, CBLL1, CCDC51, CCNT2, DICER1, EIF2AK3, FEZ2, FHIP2A, GAS2L1, GLCCI1, GTF2H1, HEATR1, INO80, INTS8, IREB2, KLHL20, KMT2C, LENG1, MXD1, NSD3, PFKFB2, PGM2L1, PIGBOS1, PRPF39, PTPRM, RBM26, RNF115, RO60, RPS6KB1, SPATA2L, SYNJ2BP, TEX2, THUMPD3, ZNF266, ZYG11B

Column: jcav15p4513s1.pdf-22-CDC40
Genes (40): AGGF1, ARHGAP29, BDP1, BRD10, CEP104, CHD9, DCP2, DENND3, DPY19L3, DST, FAM114A2, FBXL4, IRAK3, ITGB8, KIF2A, KLHL8, LZTFL1, MAK16, MECP2, MON2, MYNN, NOM1, NPAT, NR2C1, PDPR, PRMT3, RAB33B, RBM7, RNF103, TEX10, THADA, THUMPD2, TP53BP1, UPRT, ZCCHC8, ZNF28, ZNF544, ZNF761, ZNF84, ZSCAN29

Column: jcav15p4513s1.pdf-22-ZNF431
Genes (35): AAK1, AKT3, ALMS1, BBS9, CPAP, DIXDC1, EMSY, FAM133B, FGF7, KCNA3, LCOR, LRRC57, MTAP, NKIRAS1, PAGR1, PLAGL1, PMM2, PYROXD1, RALGAPA1, RBM48, SGTB, SLC16A7, SLC38A9, SMG6, TEFM, TET2, TGFBR3, TMEM161B, TTC28, XAF1, ZNF248, ZNF420, ZNF429, ZNF510, ZNF548

Column: jcav15p4513s1.pdf-23-SNU13
Genes (38): AHNAK, AP1M2, ATP5IF1, ATP6V1E1, CENPB, CREB3, DDRGK1, DYNC2I2, ECH1, FAM120A, FAM32A, FAM50A, GFUS, IQGAP1, IRF2BP2, KIF5B, KRTCAP3, LMAN1, PHC2, PICALM, PNRC1, PPP1R11, QARS1, R3HDM4, RBM42, RNF167, SDF2L1, SDF4, SLC38A2, SLC75A1, STARD10, TMEM54, UBALD2, UBE2M, UBXN1, UBXN4, VWA1, YIF1A

Column: jcav15p4513s1.pdf-23-RESF1
Genes (35): ANKRD13A, ANKRD17, BMI1, CCNC, CDC27, DMAC2, DOCK1, DPCD, DYNC1H1, ERAP1, FAM241B, GMFB, LONP2, MAVS, MIA3, MPRIP, MPST, MPZL3, NAT14, NCKAP1, NFKBIL1, PDLIM5, PDP1, PHETA2, PKN2, PPIL4, RIMOC1, RITA1, RNF146, SH3D19, SH3RF1, SNAPC2, SPPL2A, THUMPD1, ZNF524

Column: jcav15p4513s1.pdf-23-GABPA
Genes (38): BTBD3, CCDC186, COG3, DCP1A, DMTF1, EIF2AK4, ELMOD2, ERN1, EXOC5, FBXO33, FBXO38, IFI44L, IL17RC, KDM5B, KLF11, LNPK, MAP3K1, MCM3AP, MED28, MRPL19, NCK1, NHLRC3, NSD1, RUFY3, SCRN3, SDCCAG8, SNX19, TCF7L2, TM2D1, TMA16, UEVLD, VPS13C, VPS26C, YLPM1, ZBTB41, ZBTB44, ZNF260, ZNF609

Column: jcav15p4513s1.pdf-23-CCNJ
Genes (36): ASB7, ATXN2, BORCS6, CCNH, CHM, DYM, ENTPD7, ESS2, GULP1, GXYLT2, HMG20A, IQGAP2, MBTPS2, METTL14, MTF1, NEK4, NEMF, NGLY1, PALB2, PELI2, PLN, RCHY1, RIC1, RNASEL, RSPH3, TET3, THAP3, TNKS, TRIM23, TRPM7, ZC2HC1A, ZNF511, ZNF518A, ZNF680, ZNF841, ZSCAN32

Column: jcav15p4513s1.pdf-23-NUBPL
Genes (31): BCLAF3, CCDC134, CD302, COL21A1, HSPBAP1, IKZF2, INO80D, L3MBTL3, MARCHF1, NEDD4, NSUN3, PCBD2, PLEKHA3, PRKAG2, PUS7L, REPS2, SEC61A2, SEMA5A, SLC2A13, SLF1, SMYD4, TANGO6, TMEM102, TOGARAM1, TRPS1, USP8, ZNF124, ZNF354B, ZNF43, ZNF550, ZNF671

Column: jcav15p4513s1.pdf-24-RAB34
Genes (42): ARL8A, ARL8B, ARPC4, CAPRIN1, CCDC124, CD47, CDIPT, CLPTM1, CNPPD1, CTDSP1, CUEDC2, DCXR, DGCR6L, DNASE2, EDEM2, EMD, GIPC1, HCFC1R1, IPO7, KLF6, LMF2, MAT2A, METTL26, MOB1A, MSRB1, PEF1, PGAP6, PPP2R1A, RAB14, RAD23A, RALY, RHOC, RNF11, SF3B1, SIGMAR1, SPR, TLE5, TMEM214, TST, VPS28, WBP2, ZFAND5

Column: jcav15p4513s1.pdf-24-ARFGEF1
Genes (42): AMD1, ARHGEF12, BMPR2, CHSY1, CMTM4, DDA1, ENTPD4, EP300, FEM1B, GRHPR, KMT2E, LARP4B, MED13, MPV17, MTREX, MVB12A, NUMB, OCEL1, OSGIN2, PPTC7, PURB, RABGGTA, RBM25, RFC1, RGL1, RPUSD1, SEC23A, SEC24B, SETD5, SGMS2, SLC30A5, SLC66A2, SRSF10, TLR2, TMEM106B, TMEM222, TRA2B, UNC45A, USP33, WAPL, WDFY1, ZMYM4

Column: jcav15p4513s1.pdf-24-ASCC3
Genes (40): ACD, ACTR8, ANKRD13C, ATP8A1, CCND2, CEP350, CNOT2, CNOT6L, COG5, DENND6A, GTF3C4, KDM3A, KIAA1143, MAP1B, MORC3, NUDT22, PDZD8, PIGA, PRKAB2, PTPN2, RAPGEF5, RELL1, RNF170, RPS6KC1, SAMD9, SECISBP2, SOCS6, SPOPL, ST8SIA4, STEAP2, TBC1D5, TCEA2, TKFC, TRIM5, TRRAP, UBA5, WDR48, ZBED4, ZNF121, ZNF148

Column: jcav15p4513s1.pdf-24-AC093297_2
Genes (38): ARHGAP42, BLTP3B, BRWD1, C21orf91, CDK6, CEP192, ELOVL7, EPG5, EXPH5, FBXO3, HEATR5A, IPMK, KCNQ3, LCLAT1, MAP3K4, MED13L, MEF2C, MTMR2, NAGPA, NUP42, PDPK1, PIAS1, POC5, PXK, RAB11FIP2, RELCH, SASH1, SENP7, SSH2, TTC14, UGGT2, USP3, WWC2, YPEL2, ZBTB43, ZNF184, ZNF608, ZNF641

Column: jcav15p4513s1.pdf-24-ZNF720
Genes (29): ADGRL2, APTX, ARID1B, BORCS5, CCDC107, CEP120, EDRF1, ELP1, FAM185A, INVS, KLHL15, MAP9, MYO9A, PLCL2, PRDM10, PRKCE, PTPDC1, SCML1, TTC5, ZDHHC23, ZFP69, ZNF136, ZNF180, ZNF256, ZNF346, ZNF462, ZNF484, ZNF595, ZNF600

Column: jcav15p4513s1.pdf-25-PNKD
Genes (42): ACBD3, ACTR1A, ACTR1B, ADPRS, AGTRAP, BTBD6, CHCHD10, COPE, COPS7A, CORO1B, DNAJC3, DNPH1, DPM2, EIF3G, ERG28, GNG12, GTF2F1, HM13, HNRNPU, IGSF8, ITGAV, ITPA, LEPROT, LTBR, NINJ1, NME3, NME4, POLR2E, RGS1, SEC31A, SLC2A4RG, SLC35A4, STX10, TIMM13, TMED7, TMEM167A, TMEM208, TSR3, TUBA4A, UBE2D3, USO1, ZNF664
